Paper: PMC12098931
Source: Rummagene, which extracts columns of genes from supplementary tables. Genes are given as human symbols even where the study used another organism, and not in the table's order.

Column: vbaf094_supplementary_data.pdf-1-ABL1
Genes (9): ABL1 AKT1 CTNNB1 MTOR NF1 SRC TGFB1 TNF TP53

Column: vbaf094_supplementary_data.pdf-2-MTOR
Genes (9): ABL1 CTNNB1 GATA3 MTOR NF1 SRC TGFB1 TNF TP53
